Gene lists read by software from the paper's tables and supplementary files (Rummagene). Names were converted to human gene symbols, whatever the organism studied; row order is not kept.

Genes (9): AICDA, BCL6, CCR7, CD40, IL10, IL4, IL6, IRF4, XBP1
Column: main.nxml-Table_1-Gene

Paper: PMC12308363
